Source: Rummagene, which extracts columns of genes from supplementary tables. Genes are given as human symbols even where the study used another organism, and not in the table's order.

Genes (5): CCPG1, FGD1, NT5C, RAPGEF3, SLC39A5
Column: pone.0013177.s001.xls-sense_siRNA_for_the_8_targets-Gene_Symbol
Caption: [31]. The sequences for all siRNAs used in the RNAi screen are listed in **Table-S1**  Library siRNA sequences. Sequences for all siRNAs used in the RNAi screen are listed.(0.62 MB XLS)  Click here for additional data file

Genes (14): ANKRD52, CCPG1, DNM2, ELL3, FGD1, NCBP1, NT5C, PARPBP, PIGB, PMCH, RAPGEF3, SLC39A5, TMED1, TSTD2
Column: pone.0013177.s001.xls-Taqman_primers_and_probes-Gene_Symbol

Genes (18): AK2, FLCN, GDF15, GPR107, HGSNAT, MAFF, NAAA, NFE2L3, RAB28, SIM2, SLC39A11, SPIN3, TCEA2, TCEAL7, TNMD, UBE2L3, UQCR10, VAMP1
Column: pone.0013177.s004.xls-Microarray_data-Unnamed_1
Caption: or upregulated by greater than 20-fold after siRNA treatment compared to mock transfected controls (**Table-S4**)  Microarray data. The mean fluorescence values for all transcripts altered greater than 20-fold after siRNA treatment against RAPGEF3 on the Affymetrix array is indicated.(0.02 MB XLS)  Click here for additional data file

Paper: PMC2949395
